Gene lists read by software from the paper's tables and supplementary files (Rummagene). Names were converted to human gene symbols, whatever the organism studied; row order is not kept.

Genes (87): QPCTL CREB1 BDNF GBE1 LMX1B ATP2A1 PGPEP1 NRXN3 EPB41L4B CADM1 NEGR1 CALCR UBE2E3 FTO TMEM18 TAL1 MTCH2 RALYL GNPDA2 ZFP64 SCARB2 DMXL2 CLIP1 FHIT ZBTB10 SLC39A8 HNF4G ETV5 LINGO2 SBK1 MAP2K5 LRP1B HSD17B12 ILRUN POC5 RPTOR MTIF3 GALNT10 NT5C2 TFAP2B FUBP1 ADCY3 FOXO3 HHIP RARB PRKN RASA2 OLFM4 ETS2 HIF1AN TLR4 SEC16B AGBL4 KCNK3 MC4R NAV1 ERBB4 RMC1 KCTD15 CADM2 HIP1 RABEP1 IFNGR1 STXBP6 TCF7L2 TOMM40 BCDIN3D CBLN1 USP37 INO80E KAT8 PTBP2 TRIM66 FIGN GRID1 ZC3H4 ELAVL4 GNAT2 ASB4 FPGT-TNNI3K CCDC171 SMG6 GPRC5B EHBP1 NLRC3 PRKD1 GRP
Column: pgen.1006977.s005.docx-0-proximal_gene
Caption: previously been identified to be associated with BMI [4] were considered for our analyses (**S2 Table**)  Results from tests for deviation from Hardy Weinberg equilibrium (HWE) and association with BMI in the UK Biobank cohort.Three SNPs deviated from HWE and were excluded from further analysis. HWE: p-values from tests for deviation from hardy Weinberg equilibrium. β: estimated β-values from linear regression models. β_se: standard error for estimated beta-values. p: p-values for association tests. *p-adj: p-values corrected for multiple testing using the Bonferroni method. Power indicates the power to replicate, with Bonferroni adjusted p-value < 0.05, the in UK biobank considering the effect size and allele frequency of each SNP in GIANT.(DOCX)  Click here for additional data file

Paper: PMC5600404
